Paper: PMC8208525
Source: Rummagene, which extracts columns of genes from supplementary tables. Genes are given as human symbols even where the study used another organism, and not in the table's order.

Column: v1.xml-TABLE_V-Gene
Genes (17): ATP1B2, ATP5IF1, BASP1, CALM3, CLU, DEAF1, EEF1A1, EEF1D, FBXL16, FBXW2, FLYWCH1, GFAP, GNG7, HP, IGHMBP2, LINS1, LNPEP

Column: v1.xml-TABLE_V-Gene_1
Genes (15): MTURN, OSGEP, PAX8, PDHX, PSMD13, RNASEH1, RP1, RPL17, RPL3, RPLP2, TP53, TTL, WNT3, YWHAE, ZNF880

Column: v1.xml-TABLE_VI-Gene
Genes (14): APP, ATP1A2, ATP1B2, CALM3, CAMK2A, CAMTA1, CPLX2, DIPK1B, FAHD1, FBXW2, GLUL, HSP90AA1, MAPK1, SIRAL2

Column: v1.xml-TABLE_VI-Gene_1
Genes (14): MB, MOG, MRFAP1, PHYH, PKM, PPM1F, PSMD13, RAB3A, SLC1A2, SLC22A1, SNAP25, TYW1B, YWHAE, ZNF559
